Source: Rummagene, which extracts columns of genes from supplementary tables. Genes are given as human symbols even where the study used another organism, and not in the table's order.

Genes (1073): A2ML1 AARS1 AASDHPPT ABAT ABCC2 ABCD2 ABHD14A ABHD18 ABHD4 ABI2 ABI3 ABL2 ABRACL ACAA2 ACADSB ACO1 ACO2 ACOT4 ACOT9 ACP7 ACSF2 ACSS2 ACTA1 ACTN1 ACTN2 ACTR1A ACTR2 ACVR2B ACY1 ACYP1 ADAP2 ADCK2 ADD3 ADGRG2 ADH5 ADM AFAP1L2 AGPAT5 AHCYL2 AHI1 AHNAK AHR AIF1 AIFM1 AK3 AK4 AKAP9 AKR7A2 ALDH1A2 ALDH1L2 ALDH4A1 ALOX5 AMD1 AMOT AMZ2 ANGPT2 ANGPTL1 ANKRD28 ANKRD6 ANO5 ANXA1 ANXA2 ANXA4 APEH APOA2 APOA4 APOC3 AQP11 AQP3 AQP9 ARFGEF1 ARG1 ARG2 ARGFX ARHGAP18 ARHGAP29 ARHGEF16 ARHGEF26 ARL6IP6 ARMC2 ARPC1A ARPC1B ARPP21 ARRB2 ARRDC3 ARVCF ASAH1 ASNS ASNSD1 ASS1 ASZ1 ATAD1 ATF6B ATF7IP ATG10 ATOSB ATP10D ATP13A3 ATP23 ATP2B1 ATP2B4 ATP5IF1 ATP5MC1 ATP6V0D1 ATP6V0D2 ATP6V1C2 ATP6V1E1 ATP6V1G3 ATP9A AZIN1 B2M B3GNT2 B3GNT3 B4GALT1 BATF2 BAZ1A BAZ2B BCAN BCAR1 BCDIN3D BCKDK BCL11A BCL2L14 BEST2 BIN2 BLOC1S1 BLTP2 BLVRB BMPR1A BMPR1B BNIP3 BPIFB6 BRIX1 BTN1A1 BZW1 C1QA C1QTNF2 C1orf115 C1orf210 C4BPA C6orf141 C9orf50 CA3 CACUL1 CALM1 CALM3 CAMK2D CAPG CAPN1 CAPN3 CARHSP1 CARS1 CASP10 CASP8 CBLL1 CBY1 CCAR2 CCDC122 CCDC186 CCDC198 CCDC42 CCDC63 CCDC68 CCDC9 CCHCR1 CCN1 CCN2 CCNB1 CCNC CCNE2 CCNF CCNG1 CCNI CCR1 CD22 CD24 CD244 CD63 CD9 CDA CDC42SE1 CDC73 CDH2 CDK1 CDK20 CDK5RAP2 CDK5RAP3 CDK7 CDKN1A CDV3 CEMIP2 CEP112 CEP131 CEP152 CEP250 CEP57 CERCAM CES1 CFAP119 CFAP53 CFAP68 CFD CFLAR CHCHD10 CHCHD2 CHCHD4 CHD6 CHL1 CHPT1 CHST9 CIDEB CKS2 CLCN2 CLCN5 CLDN4 CLDN8 CLIC4 CLIC6 CLPTM1 CLTB CMAS CMKLR2 CMTM6 CMTM7 CNDP2 CNN2 CNP CNPPD1 CNRIP1 CNTNAP2 COASY COMT COPS7A CPD CPE CPVL CPXM1 CRAT CREB3 CRLF3 CRYZ CST6 CTBS CTH CTNND1 CTSB CTSC CTSL CYB5A CYP26A1 CYP4F22 CYP7B1 DAB2 DARS1 DBI DCK DDT DDX18 DEF6 DENND5A DESI1 DEUP1 DGCR2 DGKA DHCR24 DHCR7 DHRS11 DHRS3 DIAPH2 DLC1 DLD DLGAP4 DMXL1 DNAI3 DNAJA4 DNAJC12 DOCK10 DOCK4 DPRX DTX3L DYNC1I1 DYNC2I2 DZIP1 E2F6 ECE1 ECHDC2 EDC3 EEF1B2 EEF2 EFHD1 EFR3B EGLN3 EIF1 EIF2AK2 EIF3A EIF3L EIF4A2 EIF4E ELMO3 ELOVL1 EMB ENPP5 ENTPD5 EP300 EPHA2 EPHB2 EPHX1 ERAP1 ERP29 ESPN ETNPPL ETV1 EWSR1 EXOC6 EXOSC1 EXT1 F2RL1 F2RL2 F3 FAAH FAM107A FAM111A FAM193B FANCE FAR1 FBLN2 FBXO5 FBXO6 FBXW8 FCGRT FCHSD1 FCHSD2 FECH FES FFAR4 FGFR2 FGFR4 FGL2 FKBP11 FKBP15 FKBP1A FKBP1B FKBP3 FKBP9 FLRT3 FMNL2 FN1 FOLR1 FOXP1 FOXRED2 FRA10AC1 FREM2 FRMD3 FSD1L FST FUCA2 FUS FXYD3 FYN FZD3 G3BP1 GAB2 GAB3 GABARAPL2 GADD45B GALE GALK1 GALM GALNT1 GALNT3 GALNT7 GALT GART GATA6 GATAD2B GATM GCA GCHFR GCM1 GCNT1 GFM1 GGT1 GJB1 GLIPR1 GLRX GLRX3 GLRX5 GLUD1 GLUL GMPS GNG10 GNL1 GPI GPLD1 GPM6B GPR39 GRHL2 GRK5 GRN GSTO1 GSTP1 GTF2B GUSB GZMA H1-8 H2AZ1 H2BC12 H2BC15 HACD3 HACL2 HAPLN3 HAVCR1 HAVCR2 HBB HBE1 HCCS HDAC2 HDAC3 HERC5 HES1 HEXA HEXB HEY1 HEY2 HFM1 HHEX HINT1 HK1 HMGCS1 HMOX2 HNF4A HNRNPA3 HNRNPU HOOK1 HOXD1 HPCA HPCAL4 HPN HS3ST5 HSD17B11 HSD17B12 HSPA8 HTR1F HTR2B IDO2 IFI35 IGF2BP2 IGF2R IGSF3 IKBIP IKBKE IL1A IL6 IL6R IL6ST INKA2 INSIG1 INSYN2A IPO5 IQCC IQSEC1 IRF6 ITGA5 ITGAV ITGB1 ITM2C ITPK1 ITPR1 JAKMIP3 JAM2 JPH1 KCNK1 KCTD9 KDM1B KDM2B KDM3A KHK KIF1C KIF23 KIT KLHDC3 KLHL35 KMT2C KRCC1 KRT18 KRT8 KYAT3 LAMB1 LAMC3 LAMP2 LAP3 LAPTM4B LARP4 LDHA LDHB LETM2 LIMA1 LIMS2 LITAF LMNA LMO1 LOX LPCAT2 LPCAT3 LPIN3 LRAT LRBA LRIT3 LRPAP1 LRRC59 LRRC8B LRRC8E LSM11 LSM3 LTBR LUC7L3 LXN LYPD1 MAB21L3 MAGED2 MAN2B1 MAP1A MAP1LC3A MAPKAPK3 MARCKS MARK1 MBNL1 MCOLN2 MDK ME2 MEGF11 MEMO1 MERTK MESD METAP1D MFGE8 MGMT MICAL1 MID1IP1 MIER3 MIF MIMS1 MINDY1 MINDY2 MIOX MIX23 MKRN1 MLF2 MMP2 MOGAT1 MOGAT2 MORN4 MOV10 MPC2 MPHOSPH10 MPP1 MPZL1 MPZL2 MRPL15 MSN MTA2 MTHFD1 MTMR11 MTPAP MTX3 MUC16 MUC20 MVP MYADM MYC MYH10 MYL9 MYLIP MYNN MYSM1 NAA15 NAB1 NADSYN1 NAP1L1 NARS1 NBEAL2 NCF1 NCOA7 NDFIP2 NDUFA10 NDUFAF4 NECTIN2 NEFL NELL2 NGDN NGLY1 NHEJ1 NID1 NIN NINL NIPAL1 NLK NMD3 NME2 NMRAL1 NNT NOC3L NOC4L NOP56 NPC2 NPNT NPRL2 NRM NT5C NTRK3 NUCLEOLIN NUDT12 NUDT4 NUDT9 NUFIP2 OAT OAZ2 OCEL1 OCIAD2 OCLN OPA1 OPTN ORMDL1 OSBPL1A OSBPL9 OSTF1 OSTM1 OTUD7B OXT P4HA2 PABPC4 PAICS PANK3 PARD3B PARD6B PARP1 PARP9 PCBP1 PCK2 PCMT1 PCOLCE PCP4L1 PCSK7 PCTP PDGFA PDGFRA PDIA3 PDIA4 PDIA6 PDK1 PDLIM1 PDS5A PEAR1 PEBP1 PECAM1 PEX19 PFKL PGA5 PGAM1 PGAP6 PGD PGK1 PGM1 PGM2 PHACTR4 PHF11 PHGDH PHLDA1 PHLPP2 PHOSPHO1 PI4KA PIAS4 PICALM PKIG PKP3 PLA2G12B PLA2G4A PLA2G4D PLBD1 PLEKHA5 PLEKHM1 PLK2 PM20D2 PNMA1 PODN POGLUT3 POLD2 POLI PORCN PPARG PPCS PPIP5K1 PPP1R12B PPP1R14A PPP1R18 PPP1R9A PPP2R1A PPP2R1B PPP2R5A PPTC7 PRADC1 PRDX1 PRDX2 PRELID3B PROM1 PROS1 PRR13 PRSS23 PRTFDC1 PRUNE2 PRXL2C PSAP PSAT1 PSEN1 PSMA3 PSMA5 PSMA7 PSMB5 PSMD2 PSME2 PSPH PSRC1 PTCH1 PTEN PTGES3 PTGS2 PTH2 PTPA PTPMT1 PTPN21 PTPRN PWP1 PYGM RAB11A RAB11FIP4 RAB11FIP5 RAB13 RAB27A RAB38 RAB3A RAB3D RAB3IL1 RAC3 RACGAP1 RAD51B RAD54L RAE1 RALGDS RALY RAP1A RARB RASGRP1 RASL11B RASSF4 RASSF8 RB1 RBM44 RBSN RC3H1 RDH11 REEP1 REEP5 RENBP RESF1 RFC2 RFX5 RGS22 RHBDL2 RHOB RHOC RHOD RHOT1 RHOT2 RHOV RILP RILPL2 RIMKLB RIN2 RIPK2 RNASE10 RNF11 RNF125 RNF128 RNF157 RNF38 RNLS ROR1 RORB RPA1 RPIA RPL22L1 RPL26L1 RPN2 RPS27A RPS4X RPS6KA1 RPS6KA3 RSL24D1 RSRC2 RTCB RTN4IP1 RUSC1 RXYLT1 S100A10 SAG SALL2 SAT1 SAT2 SAXO6 SCARB1 SCCPDH SCD SCIN SCML2 SCML4 SCPEP1 SDC4 SDCBP SDCBP2 SDF4 SEC23A SELENOM SEMA4F SERPINE2 SESN2 SFT2D2 SFXN1 SGMS1 SGPL1 SH3BGRL SH3BP5 SH3GL2 SH3TC1 SHF SHLD2 SHROOM3 SIDT2 SIGMAR1 SIKE1 SIRAL1 SIRT4 SLAMF7 SLC15A1 SLC16A1 SLC19A3 SLC22A16 SLC25A13 SLC25A20 SLC25A22 SLC25A32 SLC25A36 SLC25A38 SLC26A4 SLC27A4 SLC28A2 SLC28A3 SLC29A1 SLC2A13 SLC30A2 SLC34A2 SLC35G1 SLC37A4 SLC39A1 SLC3A1 SLC3A2 SLC41A1 SLC41A2 SLC75A1 SLC7A7 SLC7A9 SLU7 SMARCA5 SMARCB1 SMC3 SMPD3 SMPDL3A SMS SNRPA1 SNTB1 SNX5 SOAT1 SOCS5 SON SP140 SPAG1 SPATA6 SPCS3 SPEF2 SPIC SPINT1 SPINT2 SPPL2A SPR SPRING1 SPRY1 SPRY4 SPSB2 SPTB SRA1 SRC SRM ST14 STARD3NL STAT2 STAT3 STATH STK17A STMN1 STRAP STRIP1 STRIP2 STS STT3A SUB1 SUGP2 SUMF1 SUOX SUPT5H SUSD2 SYCP1 SYCP2 SYCP3 SYTL4 TAF7L TANGO2 TAPBP TARBP1 TBC1D20 TBC1D32 TBC1D8 TBC1D8B TBCEL TBL1XR1 TBX3 TCAP TCEAL8 TCIRG1 TCN2 TCP11L2 TEAD1 TECTA TELO2 TFCP2L1 TFRC TGFBR3 THAP5 TIAM1 TIMM13 TIMM8A TIMP3 TIMP4 TKFC TLR3 TM4SF5 TMED2 TMED9 TMEM125 TMEM139 TMEM141 TMEM144 TMEM161B TMEM183A TMEM218 TMEM37 TMEM63A TMTC1 TMTC2 TMX4 TNFAIP8 TNFRSF17 TNFSF9 TNNT1 TOM1L1 TOR1A TP53INP1 TPM4 TPX2 TRAF7 TRIM25 TRIM37 TRIM43 TRIM5 TRIM59 TRIM60 TRMT11 TRPM4 TSC22D1 TSC22D2 TSKU TSLIG3B TSPAN1 TSPAN13 TSPAN3 TTC1 TTC23 TTC39C TTYH2 TUBA1A TUBA1B TUBA8 TUBB6 TUBG2 TWF2 TXN TXNDC12 TXNIP TXNRD3 UBE2C UBE2L6 UBE4B UBL7 UBN2 UBXN4 UFC1 USB1 USH1C USP3 USP5 VAMP8 VANGL1 VAT1 VCAN VDAC1 VGLL1 VGLL3 VPS26A VPS36 VSTM4 WAC WDR26 WDR43 WDR45 WDR55 WIPI1 WNT5A WWC2 WWTR1 XKR8 XPC XYLT2 YAP1 YIF1B YIPF1 YWHAZ ZBTB18 ZBTB39 ZBTB8A ZC3H12D ZC3H15 ZC3H6 ZC3HAV1 ZFAND2A ZFP2 ZFP42 ZFYVE1 ZIC3 ZNF114 ZNF207 ZNF239 ZNF385D ZNF398 ZNF473 ZNF512 ZNF524 ZNF565 ZNF585A ZNF608 ZNF671 ZNF746 ZNF76 ZNF84 ZNRF3 ZSCAN20
Column: 41467_2019_8387_MOESM4_ESM.xlsx-DEG_pluripotency-Unnamed_2
Caption: in this published article and its supplementary information files. The source data underlying Figs. **1**  Source Data

Genes (1431): AACS AAMDC AARS1 AASS ABCB9 ABCC2 ABCC4 ABHD14B ABRACL ABTB3 ACAA2 ACADL ACAN ACO2 ACOT4 ACOT9 ACSBG1 ACSF2 ACSL4 ACSL5 ACTA2 ACTC1 ACTG2 ACTR1A ACTR2 ACVR1 ACY1 ADAP2 ADGRG2 ADGRL2 ADRA1D AEBP2 AGTRAP AHI1 AHNAK AICDA AIF1 AK4 AKIRIN2 AKR1B1 ALAS1 ALDH1A2 ALDH2 ALDH4A1 ALDH6A1 ALDH7A1 ALDH9A1 ALDOC ALOX5 AMD1 AMPH ANGPTL1 ANK2 ANK3 ANKRD24 ANP32B ANTXR1 ANXA2 ANXA4 ANXA7 AP2B1 AP2M1 APBA1 APBA2 APBB1 APIP APOA2 APOA4 APOE AQP3 AREL1 ARG1 ARHGAP26 ARHGAP9 ARHGEF2 ARHGEF26 ARMC1 ARPC1B ARPC5 ARRDC3 ARX ASB11 ASB8 ASCC3 ASNS ASTN1 ASZ1 ATAD2 ATF3 ATF4 ATG2A ATG4A ATL2 ATP10D ATP11C ATP2A3 ATP2B1 ATP2B4 ATP5MC1 ATP5MC3 ATP5MG ATP5MJ ATP5PB ATP5PO ATP6V0A4 ATP6V0C ATP6V1A ATP6V1F ATP6V1G3 ATP8A2 ATXN7L2 B2M B3GALT4 B3GNT3 B4GALT1 B4GALT4 BAD BAG3 BAIAP2L2 BAMBI BATF2 BAZ1A BAZ1B BAZ2B BBX BCAP31 BCAR1 BDH2 BDNF BEND4 BEST2 BEX1 BEX3 BEX5 BLCAP BOLA1 BPIFB6 BRINP2 BRIX1 BTBD10 BTG1 BTG3 BTN1A1 BZW1 BZW2 C11orf24 C11orf65 C1GALT1 C1QA C1orf21 C1orf210 C4orf46 C6orf141 C6orf62 CAB39L CABCOCO1 CACHD1 CACNA2D2 CACUL1 CACYBP CALCB CALCOCO2 CALM1 CAMK2D CAPG CAPN1 CAPN6 CARHSP1 CARMIL1 CASS4 CATSPERZ CAVIN3 CBLB CBR1 CBR3 CBX1 CBX2 CCDC112 CCDC198 CCDC6 CCDC88A CCDC9 CCK CCN1 CCN2 CCNB3 CCND1 CCND2 CCNE2 CCNF CCNG1 CCNG2 CCNJL CCR1 CCT7 CD200R1 CD244 CD47 CD82 CD83 CD86 CD9 CDA CDCA7 CDCA7L CDIP1 CDK17 CDKL2 CDKL5 CDV3 CEMIP2 CEND1 CENPH CEP126 CEP162 CEP41 CEP57 CEP70 CEPT1 CES1 CETN2 CETN3 CFAP210 CFAP299 CFAP45 CGAS CH25H CHAC1 CHCHD10 CHCHD2 CHFR CHGA CHGB CHL1 CHORDC1 CHPF CHRD CHRNA3 CHRNA5 CHST15 CHST9 CIART CIDEB CITED1 CKAP5 CKS2 CLCC1 CLCN2 CLCN4 CLDN1 CLDN5 CLDN6 CLDN8 CLIP1 CLIP3 CLK1 CLOCK CLU CMKLR2 CMPK1 CNBD2 CNDP2 CNN1 CNN2 CNP CNPPD1 CNRIP1 CNTFR CNTNAP2 COL4A1 COL7A1 COX4I1 COX5A COX6B1 COX8C COXFA4L3 CPEB3 CPPED1 CPT1C CRABP1 CREB3L4 CRIPTO CRLS1 CRMP1 CRYAB CRYGB CRYZ CSRP2 CT55 CTBP2 CTNNAL1 CTNNBL1 CTPS2 CTSL CXCL13 CXCR4 CYB561 CYB5B CYBRD1 CYCS CYP39A1 CYP4B1 CYP4F22 CYRIA CYSTM1 CYTH2 DAB1 DBI DBNL DDI2 DDX1 DDX39B DDX3X DDX4 DDX43 DEGS1 DENND2D DENND4B DEPTOR DGKA DGKH DGUOK DHRS11 DHX29 DIPK2A DIXDC1 DLD DLG2 DLL1 DMAC1 DNAH10 DNAJA1 DNAJA4 DNAJB4 DNAJB5 DNAJC12 DNAL1 DND1 DNMT3A DNMT3B DOCK4 DOK5 DOP1B DPM3 DPRX DPYSL2 DRAM1 DRAM2 DRD2 DRG1 DSTN DTX3L DUSP12 DUSP18 DUSP4 DUSP5 DYNLT3 DYRK3 EBPL ECHDC2 ECI2 EDA EEA1 EED EEF2K EFEMP1 EFHD1 EFHD2 EFNA1 EGLN3 EGR2 EGR4 EHMT2 EIF1 EIF1AX EIF1B EIF2AK2 EIF3L EIF4H ELF2 ELF3 ELF4 ELK1 ELMO1 ELMO3 EML3 EMP3 ENO2 ENTPD1 EPHX1 EPM2AIP1 ERAS ERBB2 ERBB3 ERBB4 ESRP1 ESRRG ETFB ETHE1 ETNPPL ETS1 ETV1 ETV4 EXD2 EXPH5 EXT1 F11R F2R FABP3 FABP5 FADS2 FAM107A FAM124A FAM131A FAM135A FAM13B FAM149B1 FAM171B FAM3C FAM76A FANCD2 FASN FBLIM1 FBLN1 FBP1 FBXL17 FBXL3 FBXO15 FBXO24 FBXO27 FBXW4 FBXW5 FCGR2B FDFT1 FGD4 FGF12 FGF19 FGF4 FGFR1 FHIP1A FKBP4 FMR1NB FN1 FNBP4 FNDC7 FOSL1 FOXH1 FOXO1 FOXRED2 FRMD4B FRMD6 FRS2 FRZB FSCN1 FUNDC1 FXYD4 FXYD6 FYB1 G2E3 G3BP1 G6PC3 GABARAPL2 GABBR1 GABRA1 GAD2 GADD45B GADD45G GAL3ST3 GALC GALNT3 GALNT7 GALP GATA6 GBA2 GBX2 GCA GCM1 GCNT3 GDPD1 GDPD2 GEM GFPT2 GFRA2 GGT1 GIMAP1 GIMAP8 GJA1 GJB1 GJB5 GJC1 GLDC GLG1 GLI2 GLIPR2 GLP2R GLRX GLRX5 GLUL GM2A GNAI1 GNAZ GNGT1 GNPDA2 GNPTAB GOT2 GPC4 GPD1L GPLD1 GPR137B GPR142 GPR39 GPR50 GPRASP2 GPRIN3 GPSM2 GPX8 GRSF1 GSC GSDMD GSS GTF2I GTF3C6 GTSF1 H1-10 H2AX H2AZ1 H3-3A HAPLN3 HAT1 HAUS1 HAVCR1 HBB HBEGF HCFC2 HDAC5 HDDC3 HECA HELLS HENMT1 HERPUD2 HES1 HEXB HEY1 HHAT HHEX HHIP HK1 HK2 HLTF HMGB1 HMGB3 HMGCR HMGN4 HNF1B HNF4A HNRNPA0 HNRNPAB HNRNPK HOMER3 HOMEZ HPDL HPN HPS6 HRH1 HS3ST5 HSD17B11 HSH2D HSP90AA1 HSP90AB1 HSP90B1 HSPA13 HSPA2 HSPA4 HSPA4L HSPA5 HSPB8 HSPH1 HTATIP2 HYCC2 HYPK ID1 ID2 IDH1 IDI1 IFI30 IFI35 IFIT5 IFT122 IFT22 IFT25 IGF2BP1 IGF2BP2 IGSF3 IGSF5 IGSF8 IKBIP IKBKE IL13RA1 IL13RA2 IL17RC IL18 IL1R1 IL21R IL6R IL6ST ILDR1 IMMT IMPA2 INA ING2 INTS13 IQGAP3 IQSEC2 IRF2BPL ITM2C IVD JAM3 JMJD1C JMJD4 KANK1 KAT6A KAT7 KCNAB3 KCNK1 KCNN1 KCTD1 KCTD17 KCTD9 KDM1B KDM7A KIAA0586 KIAA1549 KIF23 KIF5C KIFAP3 KIFC2 KLF4 KLF7 KLHL13 KLHL2 KLHL26 KLK1 KLK4 KLRG2 KMT2A KPNA3 KRT18 KRT19 KRT28 KRT32 KRT8 KYAT3 L1CAM L3MBTL2 LAD1 LAMP2 LAPTM4B LARGE2 LARP6 LARS1 LAT2 LCP1 LDLR LDLRAP1 LEMD3 LFNG LGALS1 LHPP LIMS2 LIN28B LIPH LIX1 LMNA LMO3 LMO4 LONRF1 LOX LPAR1 LPCAT2 LRIG3 LRPAP1 LRRC4C LRRCC1 LRRFIP1 LRRN3 LSM3 LSM6 LTA4H LTBR LUC7L3 LXN LYPD6B LYPLAL1 LYSMD1 MAB21L3 MACF1 MACROH2A1 MAEL MAGED2 MAL2 MAP1B MAP3K1 MAP4K1 MAPKAP1 MARCKS MAST3 MAT2A MATK MBNL1 MBNL3 MCC MCL1 MDH2 MDK ME2 MEAK7 MEF2A MEF2D MEGF11 MERTK MESD METTL21A METTL27 METTL9 MFAP2 MFAP3 MGARP MGAT1 MGP MIB1 MICALL2 MID2 MIDEAS MINDY1 MIOX MISP3 MKKS MKRN1 MLLT11 MMP17 MMP3 MNAT1 MON1A MORC3 MORN4 MOV10 MOXD1 MPC2 MPDU1 MPP7 MPST MPZL2 MRPL1 MRPL28 MRPS11 MRPS6 MSH6 MSN MST1 MTA3 MTHFD2 MTUS1 MUC16 MUC20 MVP MYADM MYBL2 MYC MYD88 MYL12B MYLIP MYO5B MYO5C MYO6 N4BP1 NAAA NAGA NAGPA NAP1L3 NAT1 NAV2 NBAS NCF1 NDUFA11 NDUFA6 NDUFAB1 NDUFAF3 NDUFB3 NDUFB5 NDUFC1 NDUFS2 NDUFS3 NDUFS5 NDUFV1 NECTIN2 NEK2 NEK3 NEK6 NELL2 NETO2 NEU3 NFE2L3 NFIB NFYB NGLY1 NIPAL1 NIPSNAP1 NKX3-1 NLGN4X NLK NME2 NMNAT3 NNT NOCT NOSTRIN NOX4 NPEPPS NPNT NPTN NPTX2 NR3C1 NR4A2 NRBF2 NRIP3 NSMAF NSMCE4A NT5C3A NT5DC1 NT5DC2 NUB1 NUCB2 NUDC NUDCD1 NUDCD2 NUDT14 NUF2 NUP50 NUP62CL NWD2 NXPH4 NXT2 OAZ1 OCIAD2 OCLN OGFOD2 OGFOD3 OMA1 OSBPL3 OSBPL8 OSTF1 OSTM1 OTOG OTUD4 OTUD5 OTUD7B OTULINL OTX2 P2RY14 PABPN1 PACSIN1 PACSIN3 PADI2 PAH PAIP2 PAIP2B PAQR8 PARP1 PARP12 PARP2 PARP9 PARVB PBDC1 PBX1 PBX3 PCBD1 PCDH8 PCED1B PCLO PCMT1 PCP4L1 PCSK1N PCSK7 PCTP PDCD6IP PDE4D PDGFA PDGFC PDGFRA PDPN PDZK1IP1 PDZRN4 PEBP1 PECAM1 PELI2 PEX5 PFKL PFN2 PGA5 PGAM1 PGAP1 PGCKA1 PGLYRP4 PGM5 PGPEP1L PGRMC2 PHACTR4 PHAX PHC1 PHLDA1 PHOSPHO1 PHYHD1 PIDD1 PIGH PIK3C2B PIK3R1 PIN4 PIP5K1C PITPNC1 PITX2 PIWIL2 PJA2 PKM PKP2 PLA2G12B PLA2G7 PLAT PLBD1 PLEKHM1 PLIN2 PLK2 PLOD2 PLPPR2 PLPPR3 PLTP PM20D1 PM20D2 PNCK PNP PODN POGZ POLI POLM POLR1C POMGNT2 PON2 POU5F1 PPHLN1 PPIF PPIL4 PPIP5K1 PPM1B PPP1R14A PPP1R15A PPT2 PRAP1 PRCP PRDM1 PRDM14 PRDX1 PRDX6 PREP PRKAR2A PRKCD PRKN PRKRA PRLHR PRMT1 PRMT2IP PROM1 PROS1 PRPF40B PRR13 PRRC1 PRRC2C PRSS23 PRSS36 PRSS50 PRUNE1 PSAP PSAT1 PSIP1 PSMA8 PSME3 PTCH1 PTP4A2 PTPN18 PTPN21 PTPN9 PTPRN PTS PWWP3B PYY QDPR QPCT QSER1 R3HDM2 RAB11A RAB14 RAB1B RAB34 RAB39A RAB39B RAB4A RAB6B RAB7B RAB8B RABEP1 RAC3 RAD51B RAET1E RAI2 RALY RANBP6 RAP1A RAP1B RAP2C RAPH1 RASGEF1B RASGRP1 RASSF5 RB1 RBM17 RBM18 RBM38 RBM46 RBP1 RBP4 RBPMS RCC1 RCC2 RCN1 RCN2 REC8 RESP18 RETREG3 RFFL RFX7 RGL1 RGMA RGS2 RHBDD1 RHOA RHOD RIDA RILPL2 RIMKLB RIPK4 RNASE10 RND1 RND2 RND3 RNF122 RNF128 RNF130 RNF152 RNF213 RNLS RP2 RPIA RPL17 RPL22L1 RPL29 RPP21 RPS13 RPS20 RPS5 RRAGD RSF1 RTN3 RUSC1 RUVBL1 RWDD3 RXYLT1 S100A10 S100A14 S100A7 SAG SALL4 SARAF SASH3 SAT1 SAXO2 SAXO6 SC5D SCARA5 SCARB2 SCG5 SCIN SCML2 SCML4 SCN3B SCNN1G SCRN1 SDCBP2 SEC61G SELENOM SERBP1 SERP1 SERPINB10 SERPINE2 SERPING1 SERPINH1 SERPINI1 SESN2 SESN3 SETBP1 SETD4 SFT2D2 SFXN1 SGMS2 SH2B3 SH2D3C SHISA5 SHLD2 SIDT2 SIX4 SKIC8 SLAIN1 SLAMF7 SLC10A4 SLC12A2 SLC12A6 SLC13A5 SLC15A1 SLC16A6 SLC17A5 SLC19A2 SLC1A4 SLC1A5 SLC25A24 SLC25A27 SLC25A3 SLC25A36 SLC25A37 SLC25A43 SLC25A6 SLC27A4 SLC28A2 SLC28A3 SLC2A13 SLC2A2 SLC30A10 SLC34A2 SLC35A4 SLC35D1 SLC35E4 SLC35F2 SLC35G1 SLC35H1 SLC37A1 SLC38A1 SLC38A5 SLC39A1 SLC39A14 SLC39A4 SLC3A1 SLC41A1 SLC43A2 SLC46A1 SLC46A3 SLC49A3 SLC4A11 SLC67A2 SLC6A6 SLC7A3 SLC7A4 SLC7A7 SLC7A9 SLCO5A1 SLIT2 SLITRK4 SMAD6 SMARCAD1 SMPD1 SMPDL3A SMS SMUG1 SNAPC1 SNRPA1 SNTB1 SNTB2 SNU13 SOAT1 SOCS1 SOCS5 SOD1 SOD2 SORBS1 SORT1 SOX15 SOX21 SP1 SPACA1 SPARC SPATA24 SPIC SPINDOC SPOPL SPR SPRY1 SPRY4 SQOR SQSTM1 SRGAP1 SRI SRSF7 SS18L2 SSR2 ST6GALNAC1 STAMBPL1 STAP1 STARD5 STAT2 STAT3 STAT4 STC2 STEAP2 STIP1 STK17A STK31 STK38L STK4 STMN1 STS STT3A STX11 STX12 STX17 STXBP2 SUCLG2 SULF1 SUMO2 SUMO3 SUOX SWAP70 SYAP1 SYCE3 SYNE2 SYTL5 TAC1 TACC2 TAF7 TAGLN TAGLN2 TAPBP TARBP1 TBCA TBX3 TCEAL2 TCEAL8 TCEAL9 TCIRG1 TCP1 TDG TDRD10 TDRD9 TDRKH TEAD1 TEC TEX12 TEX2 TFAP2A TFCP2L1 TFEB TGFB2 TGFBR1 TGFBR3 TGIF1 THBS1 THOC3 TIFA TIMD4 TIMM50 TIMM8A TIMP1 TIMP3 TIMP4 TIPRL TKT TLCD3A TLE1 TLR2 TLR3 TLR7 TM4SF5 TM9SF3 TMBIM1 TMED10 TMED2 TMEM107 TMEM126A TMEM130 TMEM141 TMEM144 TMEM242 TMEM254 TMEM44 TMEM59L TMEM62 TMEM67 TMEM86A TMEM92 TMPRSS2 TMSB4Y TMTC1 TMTC2 TMUB2 TNFRSF12A TNFRSF17 TNIK TNK1 TNK2 TNN TNS4 TOMM34 TOR1A TP53 TP53BP2 TPD52L1 TPM2 TPMT TRAF5 TRIB3 TRIM21 TRIM29 TRIM36 TRIM5 TRIM59 TRIM60 TRIP6 TRNT1 TRPM4 TRPM6 TRPT1 TSC22D3 TSLIG3A TSPAN18 TSPAN6 TTC23 TTC39C TUBA1A TUBA4A TUBA8 TUBB4A TUBGCP4 TUFM TXNIP UBALD1 UBAP2 UBASH3B UBE2A UBE2L6 UBE3D UBR7 UBTFL1 UBXN6 UCHL1 UCP2 UNC5A UNG UPF3B UPK1B UQCRC2 USH1C USP11 USP14 USP26 USP28 USP3 USP40 USP44 UST UTRN VAMP8 VCAN VCL VDAC1 VEGFA VGLL1 VIM VLDLR VPS26A VPS37C VSIG1 VSIG10 WASF1 WDR5B WEE1 WLS WNT10B WWTR1 XK XPNPEP2 XPO5 YPEL4 YWHAB YWHAQ YY2 ZAR1 ZBTB10 ZBTB39 ZBTB8A ZC2HC1A ZC3H4 ZC3HC1 ZCCHC12 ZFAND2A ZFAND5 ZFAND6 ZFP36L1 ZMAT3 ZMIZ1 ZNF106 ZNF146 ZNF202 ZNF239 ZNF280D ZNF292 ZNF385D ZNF45 ZNF512 ZNF554 ZNF565 ZNF566 ZNF567 ZNF671 ZNF699 ZNF71 ZSCAN10 ZSCAN4 ZSWIM4
Column: 41467_2019_8387_MOESM4_ESM.xlsx-DEG_pluripotency-Unnamed_9
Caption: in this published article and its supplementary information files. The source data underlying Figs. **1**  Source Data

Genes (938): A4GALT AASS ABCC3 ABCC5 ABHD4 ACAA1 ACADL ACADSB ACAT2 ACKR1 ACOT4 ACP4 ACSF2 ACTG2 ACTR1B ACTR5 ACY1 ADAMTS20 ADCK2 ADCY10 ADGRG2 ADIPOR1 ADNP2 ADPRS AFAP1L2 AGA AGRN AK4 AK5 AKIRIN2 AKR7A2 ALDH9A1 ALG13 ALKBH7 ANKMY2 ANKRD12 ANO1 ANPEP ANXA1 ANXA6 ANXA7 AP2B1 APBA1 APOA2 APOC3 ARAP3 ARF4 ARF6 ARHGAP1 ARHGAP18 ARHGAP26 ARID3B ARL2BP ARL4A ARL9 ARMCX3 ARMCX6 ARRDC4 ART3 ASB11 ASS1 ASXL2 ATF3 ATF4 ATF6B ATL1 ATOSA ATOSB ATP1A1 ATP2A3 ATP5MC3 AXIN2 AXL AZIN1 B2M B4GALT4 BAD BAG1 BAG3 BAG6 BAMBI BARD1 BAZ1B BCAM BCAP31 BCKDK BCL2L14 BET1 BIN1 BMPER BRCA1 BTBD3 BTG1 BTG2 BTG3 C11orf24 C1orf141 C5orf22 C5orf58 CAB39L CACNA2D2 CACYBP CADM3 CALB1 CALCB CALCOCO2 CALCR CALM3 CAPG CAPN6 CAPS2 CAPZA1 CAPZB CASP10 CATSPERG CAV1 CAV2 CBX1 CCDC186 CCDC68 CCDC8 CCDC89 CCN1 CCNA1 CCNG1 CCS CCSER1 CD200 CD2AP CD34 CD44 CD79B CDC42EP4 CDH7 CDH9 CDIP1 CDK2AP2 CDKL3 CDKN2C CDV3 CENPH CENPT CENPW CEP131 CEP57 CES1 CETN3 CFD CFI CHAC1 CHAC2 CHCHD4 CHD3 CHMP4B CHRNB2 CITED1 CKS2 CLCN4 CLDN10 CLDN4 CLDN6 CLIC6 CLK1 CLU CLUH CNDP1 CNDP2 CNN1 CNOT6L CNP CNPPD1 CNRIP1 CNTNAP2 COL11A1 COL14A1 COMMD1 COMMD3 COPA COX17 COX7A1 CPT1A CREB3 CREB5 CREBRF CRLS1 CSKMT CSNK1D CSRNP1 CST3 CSTPP1 CT55 CTH CTNNB1 CTNNBL1 CTSA CTSC CTSO CTSZ CTTNBP2NL CUL1 CXCL12 CXCL14 CYLD CYP4B1 CYP51A1 CYSTM1 DARS1 DAZAP1 DBI DBNDD1 DBNL DCHS1 DCK DCTPP1 DDI2 DDOST DDX39A DEDD2 DENND2C DEPDC7 DGCR2 DGKB DGKH DHDH DHRS1 DIO2 DLAT DMAC1 DNA2 DNAJA1 DNAJA4 DNAJB5 DNAJC10 DNAJC12 DND1 DNMT3A DPEP1 DPPA2 DPPA4 DPYSL2 DRAXIN DRG1 DSP DUSP10 DUSP5 DYNLL1 DYNLT3 DZANK1 EEF1G EFEMP2 EFHD1 EFR3A EGLN3 EGR4 EHD4 EHF EIF1AX EIF3I EIF3K EIF3L EIF4A1 EIF4E EIF4G1 ELK1 ELP2 EML3 ENOPH1 ENSA ENTPD1 EPB41L1 EPCAM EPM2AIP1 EPS8L2 ERBB2 ERBB3 ERGIC3 ESRRB EWSR1 EZH2 EZR F11R FADS1 FAM111A FAM151B FAM162B FAM199X FBLN2 FBP1 FBXL7 FBXO24 FBXO27 FBXO4 FCHO2 FDPS FGF4 FGFR4 FGR FHIP2A FKBP10 FKBP15 FKRP FLYWCH2 FMR1NB FOLR1 FOXH1 FPGS FRMD4B FSBP FST FTHL17 FUS FXYD5 G2E3 G3BP2 GABRG1 GALNS GAS2 GBX2 GCLM GDF9 GDI2 GEM GFRA2 GHITM GINS2 GLCCI1 GLRB GLRX GLUL GMNN GNA12 GNGT1 GNMT GOT1 GPC3 GPCPD1 GPD2 GPR143 GPR50 GPR85 GPRIN3 GPT GPX6 GPX8 GRHL2 GRIK5 GRSF1 GSKIP GSTO1 GTSE1 GTSF1 GUCY1A2 GZMA H2AZ1 H2BC5 HACL1 HBE1 HDAC5 HDAC9 HECA HELLS HENMT1 HK2 HMGB3 HNRNPA0 HNRNPA1 HNRNPA2B1 HORMAD1 HPCA HPDL HPN HPS6 HRH1 HSD17B12 HSD17B7 HSP90AA1 HSP90B1 HSPA12B HSPA2 HSPB8 HSPH1 HYPK IDE IDH2 IFRD1 IFRD2 IGDCC4 IGSF3 IL11RA IL12RB2 IL13RA2 IL21R IL2RG INA ING2 INPP5J ITGB7 ITLN2 ITM2C ITPK1 ITPR1 ITPRIP IVD JAKMIP2 JCAD JMJD6 JPH4 JUN KATNIP KCNG3 KCNIP1 KCNJ3 KCTD13 KDM5C KDM7A KIAA0232 KIAA0408 KIAA1217 KIFC1 KIFC2 KLF10 KLF17 KLF3 KLHDC8B KLHL13 KLHL26 KRT8 LAMP2 LAMP5 LARP7 LAS1L LCN15 LCP1 LDB2 LDLRAP1 LGALS8 LITAF LIX1 LMBRD1 LONP1 LPAR6 LRATD2 LRRC3B LRRC57 LRRC72 LSAMP LTA4H LZTS1 MAEL MAGEB10 MAGEB3 MAGED4B MAP1A MAP2K1 MAP2K6 MAP7D2 MAP9 MARCKS MAT2B MATK MB21D2 MBD3 MCCC2 MCL1 MCM2 MCTP1 MDFI MDK MDM2 ME2 MEAK7 MED25 MEF2D MESP2 METTL9 MFAP2 MFAP3 MFGE8 MFNG MICAL3 MICU2 MID2 MIEN1 MIMS2 MKRN1 MLLT11 MMP19 MMP3 MOK MON1A MOV10 MPC2 MPDU1 MPHOSPH8 MPZL3 MRPL1 MRPL38 MRPS2 MSH6 MSRB3 MT1X MT3 MTA3 MTCH1 MTHFD2 MTX2 MUC20 MYADM MYBL2 MYBPC3 MYL11 MYL12B MYO5B MYO5C MYO6 MYOF N4BP1 NAGS NAP1L1 NAT9 NDUFA6 NDUFV2 NEFM NEK2 NFIB NFIL3 NHERF1 NHS NIBAN1 NME2 NMNAT2 NMNAT3 NMRK1 NOP16 NOPCHAP1 NOS1 NPM2 NPTX2 NPY1R NPY5R NR1H2 NR1H3 NR4A2 NR5A2 NR6A1 NRCAM NREP NSMCE4A NT5C3A NTF4 NUB1 NUCB1 NUDC NUDT14 NUDT4 NUP50 NUP54 NXT2 OAT OCLN OGFOD2 OGN OLFM1 OLFML3 OPTN ORAI3 ORC5 OSBPL7 OSER1 OSTC OSTF1 OTOG OXCT1 P2RY14 P4HTM PACSIN1 PAK4 PAMR1 PARP1 PARVB PBK PCDH7 PCED1B PCM1 PCOLCE2 PCSK1N PCSK9 PCYOX1L PDE4B PDE5A PDIA5 PDK4 PDZK1IP1 PFKFB3 PFKL PGM1 PGM2 PHEX PHF21A PHGDH PIANP PIGA PIGS PIK3C2G PJVK PKM PLA2G3 PLA2G7 PLAAT3 PLAT PLCB3 PLCD1 PLEKHA8 PLP2 PMEL PMM1 POC5 PODXL POGLUT3 POLR2A POU5F1 PPA1 PPAT PPIL4 PPP1R15A PPP1R3B PPP4R3B PPP4R4 PRDX6 PRKAR1A PROM1 PRR5L PRSS33 PSAP PSME3 PSORS1C2 PTN PTPA PTPN1 PTPN21 PTPRD PTPRR PUS3 PWWP3B PYGM PYGO2 RAB11FIP2 RAB24 RAB25 RAB32 RAB33A RAB3C RABEPK RAET1E RALY RAN RANBP9 RAP1B RARG RAVER2 RBBP4 RBM11 RBM38 RCAN1 RCAN2 RCC1 RCC2 RCN1 RESF1 REST RETREG3 RFWD3 RFX3 RFXAP RGS2 RGS4 RGS7BP RHOB RHOD RIBC1 RIC3 RIF1 RIPPLY2 RLF RND3 RNF128 RNF130 RNF220 ROBO1 ROBO2 RPGR RPL11 RPL14 RPL17 RPL27 RPL29 RPL5 RPL8 RPL9 RPN2 RPS12 RPS13 RPS20 RPS26 RPS3A RPS4X RPS5 RSPH3 RUFY3 RUNX1T1 RUSC1 RWDD3 S100A16 SACS SAE1 SALL4 SAMD15 SAMHD1 SAT1 SAXO4 SCG3 SCIN SCNN1G SDC4 SDCBP SEC63 SEMA5B SEMA6D SERINC2 SERPINB5 SERPINH1 SESN2 SESN3 SETBP1 SFRP2 SGMS2 SGPL1 SGTA SH2D3C SH2D6 SHE SHISAL2B SIAE SIRT2 SLC10A4 SLC16A7 SLC1A5 SLC24A5 SLC25A27 SLC25A33 SLC25A6 SLC26A5 SLC29A1 SLC30A10 SLC31A2 SLC38A5 SLC3A1 SLC46A3 SLC49A3 SLC61A1 SLC6A3 SLC75A1 SLC7A8 SLCO5A1 SLITRK6 SMARCA1 SMARCAD1 SMPD1 SMS SNRNP200 SNTB1 SNTB2 SNX3 SOCS1 SOD2 SOHLH1 SORD SOX15 SOX21 SPAG7 SPI1 SPIC SPOCK3 SPOPL SRP14 SSBP2 SSH3 SSR2 ST6GALNAC4 STAMBPL1 STIP1 STK26 STK31 STK39 STX11 SUPT4H1 SUSD6 SWAP70 SYAP1 SYCP2 SYCP3 SYNE4 SYT5 SYT6 SZT2 TAC1 TAC3 TAF7L TAF9B TAPBP TBC1D10C TBX3 TCERG1 TCTN1 TDRD1 TDRD10 TDRD9 TENT5B TESC TET2 TEX14 TFAP2C TFE3 TFEC THADA THBS3 TIAM2 TIMCC TIMP4 TJAP1 TLL1 TLN2 TLR2 TM7SF2 TMED2 TMEFF2 TMEM108 TMEM177 TMEM185A TMEM205 TMEM216 TMEM242 TMEM88 TMEM98 TMTC2 TNFAIP8 TNFRSF1A TNN TNNT1 TNS2 TOM1L1 TOR1A TOX TP53BP2 TP53I3 TP53INP2 TPMT TRAF3IP2 TRAM2 TRERF1 TRIB3 TRIM9 TRNT1 TRPT1 TSPAN2 TSPAN6 TSR2 TTBK2 TTC7A TUBA1A TUBA1B TUBB3 TUBB6 TXLNG TXN TXNDC12 TYR UBE2D4 UBR7 UCHL1 UNC13A UNC5B UNC5C UNC5D UNC93B1 UPF3B USF3 USH1C USO1 USP26 USP44 USP48 UST VDAC1 VPS37B VPS9D1 VRTN VSIG1 VSNL1 VTA1 WDR12 WDR43 WDR5B WIPI1 WNT10B WNT16 WRN XBP1 YIF1B YPEL5 YTHDC2 ZAR1 ZBTB47 ZC3H14 ZFAND2A ZFP14 ZFP36L1 ZFP57 ZFYVE26 ZMAT3 ZNF146 ZNF180 ZNF280B ZNF283 ZNF329 ZNF367 ZNF396 ZNF555 ZNF566 ZNF567 ZNF664 ZNF665 ZNF691 ZNF7 ZNF706 ZNF71 ZNF713 ZSWIM4
Column: 41467_2019_8387_MOESM4_ESM.xlsx-DEG_pluripotency-Unnamed_16
Caption: in this published article and its supplementary information files. The source data underlying Figs. **1**  Source Data

Paper: PMC6353908 (part 2 of 2)
